Paper: PMC13516535
Gene lists read by software from the paper's tables and supplementary files (Rummagene). Names were converted to human gene symbols, whatever the organism studied; row order is not kept.

Column: v1.xml-Table_3-STF-EAF
Genes (14): BCL2, CCND1, CTNNB1, EGFR, ESR1, JUN, KRAS, MAPK1, MMP9, PPARG, PTGS2, RELA, STAT3, TLR4

Column: v1.xml-Table_3-Unnamed_4
Genes (12): AKT1, APP, BCL2, CTNNB1, EGFR, ESR1, JUN, MMP9, NFKB1, PTGS2, STAT3, TLR4
